Source: Rummagene, which extracts columns of genes from supplementary tables. Genes are given as human symbols even where the study used another organism, and not in the table's order.

Genes (11): CCT6B, COX5B, DDAH1, FABP5, GLUD1, HNRNPL, PFN2, PPIA, PRDX3, STXBP1, UQCRC1
Column: 12035_2022_Article_2918.nxml--Gene_name
Caption: analyses of cortical tissues from vehicle- and STZ-treated mice using 2-DE. A total of **1**  Differentially expressed cortical protein spots identified by 2-DE and LC–MS/MS between vehicle- and STZ-treated miceCDC42 isoform2PRDX3FABP5PFN2COX5BNDK1PPIAUQCR1DDAH1Sirt2CCT6BGLUD1STXBP1HNRNPL

Paper: PMC9395464
